Paper: PMC8360517
Source: Rummagene, which extracts columns of genes from supplementary tables. Genes are given as human symbols even where the study used another organism, and not in the table's order.

Column: pcbi.1008904.s006.xlsx-syn_incoming-Unnamed_0; pcbi.1008904.s006.xlsx-syn_outgoing-Unnamed_0; pcbi.1008904.s012.xlsx-syn_single_incoming-Unnamed_0; pcbi.1008904.s012.xlsx-syn_multi_incoming-Unnamed_0
Caption: number of reads from each source gene to each aligned gene, Table A in **S3 Table**  Discordant genotype analysis for synthetic dataset.(XLSX)  Click here for additional data file
Genes (13): KIR2DS5 KIR3DL3 KIR2DS4 KIR2DS3 KIR2DS2 KIR2DL2 KIR2DL3 KIR2DL1 KIR3DL2 KIR2DS1 KIR3DL1 KIR3DS1 KIR2DL4

Column: pcbi.1008904.s005.xlsx-Sheet1-Target_Locus
Caption: includes those described in Norman et al. [27], as well as additional, custom probes (**S2 Table**)  Virtual probe table for reference modifications.(XLSX)  Click here for additional data file
Genes (5): KIR2DL4 KIR3DS1 KIR2DL1 KIR2DL2 KIR2DS1

Column: pcbi.1008904.s011.xlsx-unique_250-mer_match_table-locus; pcbi.1008904.s011.xlsx-unique_150-mer_match_table-locus; pcbi.1008904.s011.xlsx-unique_50-mer_match_table-locus
Caption: KIR2DL5A shares 12,591 of its 15,359 distinct 150-mers (82%) with KIR2DL5B (Fig 4B and **S8 Table**)  K-mer gene match table.(XLSX)  Click here for additional data file
Genes (15): KIR2DL4 KIR3DL2 KIR2DS4 KIR3DL3 KIR2DS1 KIR2DL5A KIR2DL5B KIR2DL1 KIR2DL3 KIR2DL2 KIR2DS5 KIR3DL1 KIR3DS1 KIR2DS2 KIR2DS3
